Paper: PMC8927159
Source: Rummagene, which extracts columns of genes from supplementary tables. Genes are given as human symbols even where the study used another organism, and not in the table's order.

Column: 41467_2022_29016_MOESM4_ESM.xlsx-Fig_7a-Unnamed_1
Genes (1132): A1CF, AATF, ABCD3, ABCF1, ABT1, ACAD11, ACIN1, ACOX1, ACOX3, ACSL3, ACTB, ACTBL2, ACTG1, ACTN1, ACTN4, ACTR2, ACTR3, ADAMTSL1, ADAR, AFDN, AFF1, AFF4, AFG2B, AGO2, AIFM1, AIMP1, AIMP2, AKAP8, ALB, ALKBH5, ALYREF, ANAPC1, ANAPC16, ANAPC4, ANAPC5, ANAPC7, AP1S2, AP2B1, AP2S1, AQR, ARF4, ARGLU1, ARHGAP45, ARHGEF11, ARHGEF2, ARPC1B, ARPC2, ARPC5, ARPC5L, ASCC2, ASCC3, ASF1A, ASF1B, ASH2L, ASPH, ATAD3A, ATAD3B, ATP5F1A, ATP5F1C, ATP5F1D, ATP5IF1, ATP5MG, ATP5MK, ATXN2L, AURKA, AURKAIP1, B3GALT6, BAG2, BANF1, BAP1, BAZ1A, BAZ1B, BAZ2A, BCAS2, BCKDHA, BCKDHB, BCLAF1, BET1L, BLTP3B, BMS1, BOP1, BRD9, BRI3BP, BRIX1, BTBD6, BUB3, BUD13, BYSL, C19orf53, C1QBP, C1orf35, C8orf33, C9orf43, CA14, CAAP1, CABIN1, CACTIN, CAD, CAMSAP1, CAMSAP2, CAMSAP3, CAPRIN1, CAPZB, CBX4, CCAR1, CCDC86, CCNC, CCNK, CCNT2, CD2BP2, CD59, CDC42, CDC42SE1, CDC5L, CDC73, CDIPT, CDK12, CDK13, CDK19, CDK8, CDK9, CDKN2A, CDKN2AIP, CEBPZ, CENPV, CEP170, CFAP20, CFLAR, CGN, CHERP, CHLSN, CHST13, CKAP4, CKAP5, CLASP1, CLASP2, CLIC4, CLINT1, CLIP2, CLK2, CLK3, CLP1, CLPB, CLTC, CMAS, CMSS1, CNBP, CNIH4, CNOT1, COA3, COBL, COIL, COL14A1, COL18A1, COPA, CORO1C, COX5A, COXFA4, CPSF1, CPSF2, CPSF3, CPSF4, CPSF6, CPSF7, CPT1A, CRNKL1, CSDE1, CSTF3, CTCF, CTNNB1, CTNND1, CTR9, CTTN, CWC22, CWC27, CYBC1, DAB2, DAP3, DARS1, DAXX, DBN1, DBT, DDB1, DDX1, DDX10, DDX17, DDX18, DDX21, DDX23, DDX24, DDX27, DDX28, DDX31, DDX47, DDX49, DDX5, DDX50, DDX52, DDX54, DDX55, DDX56, DECR1, DECR2, DEK, DENND11, DEPDC1B, DHRS7B, DHX15, DHX29, DHX30, DHX36, DHX37, DHX57, DHX8, DHX9, DIDO1, DIMT1, DKC1, DMD, DNAJA1, DNAJA3, DNAJC13, DNAJC16, DNAJC2, DNAJC9, DNMT1, DOCK6, DOCK7, DOCK8, DPM1, DPY30, DRG1, DROSHA, DSP, DYNLL1, EBNA1BP2, ECT2, EDC4, EEF1B2, EEF1D, EEF1G, EEF2, EFHD2, EFTUD2, EIF2AK2, EIF2S1, EIF2S2, EIF3A, EIF3B, EIF3E, EIF3F, EIF3I, EIF3L, EIF4A3, EIF4B, EIF4ENIF1, EIF4G1, EIF5A, EIF5B, EIF6, ELAVL1, ELOA, ELOB, EMC6, EMD, ENY2, EPPK1, EPRS1, ERCC3, ERH, ERN1, ESF1, EWSR1, EXOSC1, EXOSC10, EXOSC2, EXOSC3, EXOSC4, EXOSC5, EXOSC6, EXOSC7, EXOSC8, EXOSC9, EXTL2, FAM120A, FAM91A1, FASN, FAU, FBL, FGF14, FIP1L1, FLG2, FLII, FLNA, FLNB, FMNL2, FMR1, FN1, FNBP4, FNDC3B, FOXK1, FTSJ3, FXR1, G3BP1, G3BP2, GAR1, GBP1, GCC2, GFUS, GIGYF2, GLG1, GLYR1, GNG12, GNL2, GNL3, GNL3L, GNPAT, GOLGA2, GON4L, GOSR1, GOSR2, GPATCH4, GPC3, GPC6, GPX4, GRB7, GRN, GRSF1, GRWD1, GTF2H1, GTF2H4, GTF2I, GTF3C1, GTF3C2, GTF3C3, GTF3C4, GTPBP1, GTPBP10, GTPBP4, GTSE1, GUF1, H1-0, H1-1, H1-10, H1-2, H1-5, H2AC21, H3C1, H4C1, HACD3, HADHA, HADHB, HAX1, HBS1L, HCAR3, HCFC1, HDAC3, HDGFL2, HDLBP, HELZ2, HEXIM1, HIGD1A, HIGD2A, HIRA, HMGA1, HMGXB4, HMMR, HNRNPA0, HNRNPA2B1, HNRNPA3, HNRNPAB, HNRNPC, HNRNPF, HNRNPH1, HNRNPH2, HNRNPK, HNRNPL, HNRNPM, HNRNPU, HNRNPUL1, HP1BP3, HRG, HRNR, HS2ST1, HSD17B11, HSD17B12, HSD17B4, HSPA5, HSPA8, HSPA9, HSPB1, HSPD1, HSPE1, HSPH1, IARS1, IFRD1, IFRD2, IGF2BP1, IGF2BP2, IGF2BP3, IGF2R, IGHMBP2, IK, ILF2, ILF3, IMP3, IMPDH1, IMPDH2, INTS4, IPO5, IPO7, IQGAP1, ITPR3, ITPRID2, JUP, KARS1, KAT2A, KAT5, KCNK1, KDELR2, KHDRBS1, KHSRP, KIDINS220, KIF13B, KIF14, KIF20A, KIF23, KIF2A, KIF2C, KIFC1, KNOP1, KPNA1, KPNA2, KPNA4, KPNB1, KPRP, KRI1, KRR1, KRT1, KRT10, KRT14, KRT16, KRT18, KRT19, KRT2, KRT23, KRT38, KRT5, KRT8, KRT84, KRT9, KRTCAP2, KTN1, LACTB, LAD1, LARP1, LARP4, LARP7, LARS1, LAS1L, LBR, LEO1, LGALS3BP, LIMA1, LIN9, LLPH, LMO7, LONP2, LRCH4, LRPPRC, LRRC59, LSG1, LSM1, LSM14B, LSM2, LSM5, LSM6, LUC7L, LUC7L2, LUC7L3, LUZP1, LYAR, LYRM4, MACO1, MAGEB18, MAN1B1, MAP4, MAP7, MAP7D1, MAPKBP1, MARK2, MAST2, MATR3, MCM2, MCM3, MCM4, MCM5, MCM6, MCM7, MCRIP1, MDK, MED1, MED10, MED11, MED12, MED13, MED13L, MED14, MED15, MED16, MED17, MED18, MED19, MED20, MED21, MED22, MED23, MED24, MED25, MED27, MED28, MED30, MED31, MED4, MED6, MED7, MED8, MED9, MELK, MEPCE, MGST3, MIB1, MIF, MIOS, MISP, MKI67, MLLT1, MNAT1, MOGS, MORC2, MOV10, MPHOSPH10, MPHOSPH6, MRM3, MRPL11, MRPL17, MRPL23, MRPL34, MRPL43, MRPL48, MRPL50, MRPL53, MRPL54, MRPS12, MRPS16, MRPS17, MRPS21, MRPS22, MRPS23, MRPS25, MRPS27, MRPS34, MRPS6, MRPS7, MRTO4, MTBP, MTDH, MTMR8, MTPAP, MTREX, MTSS2, MYBBP1A, MYH10, MYH14, MYL6, MYO18A, MYO1B, MYO1C, MYO1D, MYO1E, MYO5C, MYO6, NAA38, NAF1, NAT10, NBEA, NCAPD3, NCAPG2, NCBP1, NCBP2, NCKAP1, NCOA5, NCOR1, NEMF, NES, NFIC, NFRKB, NGDN, NHP2, NIP7, NKRF, NME4, NOA1, NOC2L, NOC3L, NOC4L, NOL10, NOL6, NOL9, NOLC1, NOM1, NONO, NOP10, NOP14, NOP16, NOP2, NOP53, NOP56, NOP58, NOP9, NPM1, NPM3, NSF, NSUN2, NSUN5, NUCLEOLIN, NUDT12, NUDT21, NUFIP2, NUMA1, NUP153, NUP214, NUP98, NUSAP1, NXF1, OGT, OPA1, OPA3, OR2B8, OSBPL8, OSTC, OXNAD1, PABPC1, PABPC3, PABPC4, PAF1, PAICS, PAK1IP1, PALM2AKAP2, PARP1, PARP12, PAWR, PAXBP1, PBRM1, PBXIP1, PCBP1, PCF11, PCM1, PCMT1, PDCD11, PDS5B, PDZD11, PECR, PELP1, PES1, PFKFB3, PGAM5, PHF3, PHF5A, PHLDB2, PHYHIPL, PKP2, PLD1, PLD3, PLEC, PLEKHA5, PLRG1, PNMA3, PNN, PNO1, PNPLA6, POLR1A, POLR1B, POLR1C, POLR1D, POLR1E, POLR1G, POLR1H, POLR2A, POLR2B, POLR2D, POLR2E, POLR2G, POLR2H, POLR2I, POLR2L, POLRMT, POP1, POP5, PPAN, PPIA, PPIG, PPIH, PPIL1, PPIL3, PPL, PPP1CC, PPP1R10, PPP1R12A, PRC1, PRDX1, PRKRA, PRMT1, PRP4K, PRPF19, PRPF3, PRPF31, PRPF38A, PRPF38B, PRPF4, PRPF40A, PRPF6, PRPF8, PRRC2A, PRRC2C, PRSS3, PSIP1, PSPC1, PTBP1, PTDSS1, PTK2B, PTK7, PTPN18, PTRH2, PUM3, PUSL1, PWP1, PWP2, RAB3GAP1, RACGAP1, RAD21, RANGAP1, RARS1, RBBP6, RBM10, RBM12B, RBM14, RBM15, RBM15B, RBM17, RBM19, RBM25, RBM27, RBM28, RBM34, RBM39, RBM5, RBM8A, RCC2, RCL1, REXO4, RFC1, RFC2, RFC3, RFC4, RFC5, RGS8, RIOX1, RIOX2, RNH1, RNPS1, RPAP3, RPL10, RPL10A, RPL11, RPL12, RPL13, RPL14, RPL15, RPL17, RPL18, RPL18A, RPL19, RPL21, RPL22, RPL23, RPL23A, RPL24, RPL26L1, RPL27, RPL27A, RPL28, RPL29, RPL3, RPL30, RPL31, RPL32, RPL34, RPL35, RPL35A, RPL36, RPL36A, RPL36AL, RPL37A, RPL38, RPL4, RPL5, RPL6, RPL7, RPL7A, RPL8, RPL9, RPLP1, RPLP2, RPN1, RPN2, RPP14, RPP25L, RPS11, RPS12, RPS13, RPS14, RPS15, RPS15A, RPS16, RPS18, RPS19, RPS19BP1, RPS2, RPS20, RPS21, RPS23, RPS24, RPS25, RPS27, RPS27A, RPS27L, RPS28, RPS29, RPS3, RPS3A, RPS4X, RPS5, RPS6, RPS7, RPS8, RPS9, RPSA, RRBP1, RRP1, RRP12, RRP15, RRP1B, RRP9, RRS1, RSBN1, RSBN1L, RSL1D1, RTCB, RTP3, RTRAF, RUVBL1, RUVBL2, S100A16, SACK1D, SAFB, SAFB2, SAP18, SART1, SASS6, SCAF1, SCFD1, SCP2, SDAD1, SDCBP, SEC11A, SEC13, SEC16A, SEC22B, SEC31A, SEC61B, SEMA6A, SERBP1, SERPINH1, SETD5, SF3A1, SF3A3, SF3B1, SF3B2, SF3B3, SF3B4, SF3B5, SF3B6, SFN, SFPQ, SFSWAP, SGF29, SIPA1L3, SKIC8, SKP1, SLAIN2, SLC25A1, SLC25A11, SLC25A13, SLC25A3, SLC25A39, SLC25A48, SLC25A5, SLC35A4, SLC52A2, SLIRP, SLTM, SLX9, SMARCA1, SMARCA4, SMARCA5, SMC1A, SMC2, SMC3, SMC4, SMC5, SMC6, SMIM11, SMNDC1, SMU1, SNAP29, SNRNP200, SNRNP70, SNRPA1, SNRPB2, SNRPD1, SNRPD2, SNRPD3, SNRPE, SNRPF, SNRPG, SNU13, SNW1, SPATS2, SPATS2L, SPECC1, SPECC1L, SPOUT1, SPTAN1, SPTBN1, SRBD1, SRP14, SRP19, SRP68, SRP72, SRP9, SRPK1, SRPK2, SRPRB, SRRM1, SRRM2, SRRT, SRSF1, SRSF10, SRSF2, SRSF3, SRSF4, SRSF5, SRSF6, SRSF7, SRSF9, SSBP1, SSR1, SSR3, SSR4, SSRP1, ST7, ST7L, STAU1, STX5, STX8, SUB1, SUGP2, SUN2, SUPT16H, SUPT20H, SUPT6H, SURF6, SVIL, SYBU, SYCP1, SYMPK, SYNCRIP, SYT17, TADA1, TAF12, TAF15, TAF6L, TARS1, TBL1XR1, TBL2, TBL3, TCOF1, TECR, TEX10, TFAM, TFB1M, TFIP11, TGM2, THAP11, THBS1, THOC1, THOC2, THOC3, THOC5, THOC6, THOC7, THRAP3, TICRR, TIMM13, TIMM8B, TIPE1, TJP1, TJP2, TLN1, TLR7, TMA16, TMCO1, TMEM14A, TMEM160, TMEM33, TMEM97, TMOD3, TMPO, TNPO3, TNS3, TOE1, TOMM20, TOMM7, TOP1, TOP2A, TOP2B, TOX4, TPD52L2, TPM1, TPM3, TPM4, TPRN, TPX2, TRA2A, TRA2B, TRIM21, TRIM25, TRIM28, TRIM4, TRIM56, TRIM71, TRIP12, TRMT1L, TRMT2A, TRRAP, TSLIG3A, TSR1, TUFM, TUT7, TXN, TXN2, TYSND1, U2AF2, U2SURP, UBA52, UBN1, UBTF, UGDH, UPF1, UPF2, UQCC5, UQCR10, UQCRH, URB1, URB2, USP10, USP39, USP7, UTP14A, UTP20, UTP3, UXT, VAMP8, VARS1, VEZF1, VIL1, VIM, VIRMA, VTN, WDR11, WDR3, WDR33, WDR36, WDR70, WDR82, WTAP, XAB2, XPO6, XRCC5, XRCC6, XRN2, XTBD1, YBX1, YLPM1, YTHDC1, YTHDC2, YTHDF2, YWHAE, YWHAQ, YWHAZ, ZBED2, ZC3H11A, ZC3H13, ZC3H15, ZC3H18, ZC3H4, ZC3H7B, ZC3HAV1, ZCCHC3, ZCCHC8, ZFR, ZGPAT, ZNF24, ZNF281, ZNF326, ZNF48, ZNF593, ZNF598, ZNF622, ZNF629, ZNF638
